Source: Rummagene, which extracts columns of genes from supplementary tables. Genes are given as human symbols even where the study used another organism, and not in the table's order.

Genes (5): CD27, ITK, MAGT1, RAB27A, SLC7A7
Column: pjg-2024-0031-0002-530834.nxml-Table_2-Genetic_mutations

Paper: PMC10987068
